Gene lists read by software from the paper's tables and supplementary files (Rummagene). Names were converted to human gene symbols, whatever the organism studied; row order is not kept.

Genes (1151): PLCB1, CDC25A, PRKAA2, TRAF1, SIK1, DUSP3, NR2F2, UCHL5, ARHGEF2, JDP2, CSNK2A2, BTC, BRD4, ROCK1, LIFR, MAST2, POU2F1, MARK1, ANGPT4, ANGPTL1, KAT7, NFIB, SIK2, CCL2, MCM2, SYK, INSR, PRKAG3, CREB1, H2AX, STK3, ETS2, PDGFRB, AREG, SRSF3, PRMT5, KITLG, AIRE, FGA, EREG, PIK3C3, JAK1, ZBTB14, PTK7, CCL25, IKBKB, PFKFB3, LRRK2, LPAR2, SIK3, MTOR, STAT5A, PPP2R5D, PLCG1, KHDRBS1, EFNB1, RTN4, FANCG, LIMK2, BHLHE41, SMAD1, EEF1A1, RSPO3, GATA3, ROR2, MKNK2, NCOA3, RELN, CASP7, NR1H4, WNT1, BMPR1A, ADCYAP1R1, ABL2, NUAK2, TFEB, ITGAX, ARFGAP1, XRCC1, CCR4, PTEN, TP53BP2, PPP1CB, SIX6, RRAS, RNF111, RPS6KA2, CSF2RA, FZD1, PSENEN, ACTN1, BCAR1, TLK1, NOTCH3, PALB2, JAG2, PTK6, PPM1A, NRG2, IRS2, PRKCQ, CSNK2B, CDC42BPA, NXF1, HDAC7, EPHB1, BARD1, SNW1, IL3RA, TUBB3, ATR, SGK1, DNMT1, MST1R, BMPR1B, PAK2, FLT1, PIK3CB, PGR, NFKB2, TOB1, MAP3K5, PARD6A, AR, EPS15, JUND, PSMA7, MYL6B, PHLPP1, GAB2, MUC1, RPS6, FZD3, RPL10, YAP1, SRSF1, BAD, RIPK1, ADRB2, DVL2, HNF4A, PTPN13, TOP1, MZF1, MOB1B, CSNK2A1, RARB, SETBP1, ACTN4, LMTK1, UIMC1, ANGPT2, INCENP, PDE3B, GNA12, CNKSR2, KIZ, AMFR, PKN1, WNT5A, NMS, ERBB3, SMURF1, CTNNB1, SHC2, MED1, FES, ALK, CDKL5, NEK2, NR1I2, RHEB, MYB, EGF, CDK14, ELK1, NTRK3, PRKCG, EPN1, GNAI3, EPHA7, MAP2K2, NUP214, THRA, CRTC1, FOXO4, SRPK2, RACK1, STMN2, GTSE1, RND1, FBXW7, RYK, SOX2, EIF4EBP3, LRIG1, PER1, SOX3, TJP2, CSF3R, CDKN2B, PAK4, ERCC4, PER2, GPI, UBA1, PTPN12, CDK11B, RPS6KB1, SSH1, PIAS4, NOS3, EIF4EBP2, ZNF692, ETV6, PTK2B, RRAGC, HNRNPA1, POU4F1, GNAO1, MAP3K8, PPP1R15A, MYLK, PRKCA, TARBP2, OPTN, CAMK2B, TLE1, GRN, MAPK13, RAD51, MLF1, ILF3, DYNLRB1, PIN1, MAPK8, RASGRF1, NRG1, FZD10, MYC, SRSF2, KLC2, DUSP9, STUB1, AXIN1, SMARCC2, AGO2, NMUR2, NTRK1, KRAS, BAZ1B, MAPK3, LYN, MAST3, FAM107A, RASSF1, SMAD4, AMER1, SH3GL2, RBL1, E2F3, GJB2, SPTBN1, NME1, TWIST1, PRKD2, ISCU, XIAP, LPAR3, RAB5A, RAG1, SMARCAD1, LRP6, MEF2A, PRKAB1, CSNK1A1L, CTDNEP1, ARFIP1, NR1D1, EPGN, IFNLR1, ATN1, PTPN11, SNCA, TGFB3, MEOX2, MELK, DFFB, RRAGD, HDAC9, EPHA8, PHLPP2, IL15RA, ERBB4, GPER1, KSR1, MBD3, CBY1, TNIP2, PRDM16, FST, RPL11, CSF1R, KHSRP, GFPT1, PML, CDK11A, SMARCA4, TCF7, PIK3AP1, EFNB3, SF3B1, VCP, BCL6, RET, CDKN2AIP, SH3RF1, AMBRA1, LIPE, IL10RB, NFATC3, CIITA, RPS3, AIMP1, TCL1A, NCOR1, SMAD3, EGLN2, PIAS1, TCF3, TGFB2, NR4A2, RIN1, SNAI1, CAMK2G, DLC1, PIK3C2B, PPP1CC, SPHK2, EWSR1, IRAK1, PSMA6, MYOG, CDK7, MAPK15, BCL2L1, NFATC1, MSN, MLN, ADIPOR2, PPP1CA, MFF, JAK2, TRAF2, ZFP36L1, ZAP70, TAOK3, PTPN1, AMHR2, PPP2R2A, NUAK1, BTRC, PRKAG1, PDE4D, CDC73, TERT, YWHAB, GNG12, CREB5, CTBP1, PICALM, ESCO1, CUL1, HSF1, PPP2CA, NCOA1, TGFA, PSEN1, TUBB, CAD, SH3GL1, IL31RA, RAC1, BAX, SP1, PTPRS, RABEP1, BRAF, PLK2, MAF1, ILK, BIRC5, NR2E3, MAP9, SH3BP2, THEM4, RB1CC1, CSNK1E, CTTN, CILK1, PPP2R5A, FOXH1, PKN2, CETN2, RGS16, CEP55, SMARCB1, PRKDC, PLK3, KLC1, ORC1, NFATC4, MTCP1, RPL13A, APOE, PEBP1, SFRP1, BCR, SIVA1, PPP2CB, DAB2, PKIA, VEGFD, DLX5, RPS19, AP2M1, MDM2, ANKRD2, PRKCD, DEPTOR, CETN3, PRKACA, ACTG1, HIF1A, MAPKAPK2, PPARA, DOCK7, PPARG, NR1I3, TTC3, DIAPH2, GNAT1, TUBA1C, STAT3, DDR1, ITGB4, HSPB1, ANGPT1, CFL1, SOX17, MAPK1, CENPU, FKBP1A, CTNNBIP1, PIK3CD, AKT1, CDC6, BCL2, TRPM7, SH2B1, GSK3A, MET, GRK2, PRKD1, MCM4, WNT7B, TSC2, RPL5, ARRB1, HSF2, HCK, AAK1, STK36, PPP2R1A, RSPO2, LMNA, EPHB4, HGS, SHC1, PRKCZ, SYN1, TAOK2, RBBP8, IFNGR1, STAT4, CALM3, SIRT1, CDK1, EIF2S2, TRIM28, E2F1, TGFBR3, MAP2K7, NR3C1, NUDT3, CSNK1A1, CAMK4, PDPK1, GBF1, DNM2, CDK3, CCNY, MAP3K12, FAS, ARHGAP5, GNAI2, PTN, YY1, DSN1, RXRB, CDCA7, SPHK1, TP53RK, HRAS, DAXX, ARHGAP32, BUB1, GNAQ, EGFR, TNFRSF25, TTK, LEF1, MARK2, ATRIP, FBXW11, PAX1, TRIM24, ATM, TUBA1B, SMAD5, NTF4, DUSP6, USP7, GRB2, NOTCH2, WNT4, CTDSP1, LATS1, NCOR2, BMX, PPM1D, SMAD9, RIPK3, PTPN6, CXCL1, GRK5, GATA2, EIF4B, SLX4, BMPR2, WNT3A, RAD50, FUS, LINGO1, ARHGEF1, PCNA, NTF3, DAPK3, PTPRJ, RPS6KB2, MAPKAPK5, MYOD1, MAP3K20, SET, HSPA9, STAM, CBL, TBC1D4, HIPK2, FGR, MCM6, NOXA1, CEBPB, METTL1, PRKAA1, FGFR2, POLH, PIKFYVE, DACT2, CDC25B, VHL, TNFRSF21, VEGFA, STAT5B, TFAP2A, HRK, TNFRSF6B, SKP1, MDM4, ZEB1, KIT, BAP1, STK17A, SMAD2, EIF4EBP1, TNFRSF1A, PIK3R2, HBEGF, HNRNPM, CEP250, CIC, EP300, CHEK2, ERRFI1, DVL1, IRF8, CFLAR, TFCP2, TFPI, H3-3B, AKT3, ADIPOR1, SGO1, LCK, TBX3, HNRNPU, FGF10, SMARCC1, DVL3, TRADD, EPHA2, RPS6KA4, BECN1, TERF1, MINK1, NBN, SRPK1, GATA1, GNAI1, RHOA, CAMK2A, IRF4, TCF7L2, FGF6, H3C12, WEE1, ZYX, RPLP2, NOG, BMP10, DUSP10, TRIM33, HTRA2, MAML1, BUB1B, FBXO11, ULK2, MAPK8IP3, LAMTOR3, ADAM15, SOS1, COPS3, CDKN2A, CASP9, FGF2, MAP3K1, TRRAP, ATXN10, MIB2, PINX1, MYL1, TP73, DUSP5, GRB7, NCK2, TEK, GAB1, SIRT7, COL2A1, MCM7, NSF, EIF3F, PPARD, KAT5, NACC1, ENOX2, NONO, LAT, SMG1, EPHB3, ERBB2, ITGB6, IRS4, SP7, CAPN2, CRKL, BRCA1, NR1H2, PLEKHG6, NFKB1, HK1, CDKN1C, TBK1, IL6ST, AKT2, NFATC2, SULT4A1, GDF6, FN1, RRN3, NR2C2, RBL2, VRK1, NUDC, AMH, PCM1, EFNA2, MAZ, MNX1, ITGA2, CSNK1D, PTPN9, ASH2L, SOCS1, CKAP2, SMAD7, CHUK, DCTN1, KMT2D, CASP8, RPS6KA1, FOXO1, WWP1, RXRA, KIF5B, PTPRF, GH1, CLK2, CRK, TUBD1, FGF5, MOB1A, KRT8, CALD1, IRS1, CDK2, MSTN, SAV1, AMPH, NR0B2, GLMN, TPT1, YWHAZ, AURKA, RAF1, S1PR1, HSPB8, BRCA2, FLT3LG, CHEK1, EZR, MAPK11, NOTCH4, DUSP7, APC, SOCS6, CORO1B, DICER1, CLSPN, ADCY1, THBS2, SKIL, DUSP1, IL2, ALYREF, MAPK9, C1D, EPHA4, STAT6, NUMA1, EPHA5, EPB41, MARK4, PCYT1A, TSHB, RPTOR, STRADA, CDC7, SEPTIN9, LIPH, ABI1, ADCYAP1, CCNB1, STMN1, DDX5, CDK5R1, RNF11, MLNR, SNAPIN, APP, PPP5C, CLTC, NEK11, EIF2AK2, PSIP1, RUNX2, PA2G4, WNK1, RARA, DUSP26, TH, UBE3A, NCOA2, STK11, MAPK8IP1, TGM2, CASP8AP2, NOS2, MKNK1, HNRNPC, TCF4, ANAPC1, PTPN2, OXSR1, GPHA2, KCNK9, SUPT5H, CPAP, FGF4, MBP, RB1, CNKSR1, ESR1, EIF3I, NUMB, ROCK2, NCF1, DLG1, NKD1, MAP2K1, RELA, MAPRE3, NPM1, PCNT, NFIC, NOTCH1, NRIP1, PAK1, SLC12A2, NDC80, MRTFA, STAT1, CCDC6, AKT1S1, PPP4R3A, EIF2B3, FGF1, KAT6A, POLR2A, COL1A1, PRKG2, FANCD2, FGFR1, NR2F1, APPL1, CETN1, FOXO6, FZD7, BMP4, HDAC6, ERCC6L, SHPRH, HDAC4, FOXM1, ADIPOQ, SREBF1, WWTR1, FZD8, PRKG1, CGA, COPS6, CBX1, PTPRZ1, PTPRB, ELAVL1, ATG13, GFAP, TAL1, KPNB1, PDCD4, UBTF, DYRK2, CRY1, PPM1J, NEK9, MYL12B, KTN1, SMURF2, WDR83, CDKN1A, KIF2C, AURKB, NGF, PPP2R5C, UBR2, MAPK8IP2, TSHR, ARHGEF18, TLE5, SMO, PRKCB, STK4, LATS2, IL23R, VIM, IL16, CBLB, SH2B2, FBXO5, GSTP1, CEBPA, PARP1, SNX9, XBP1, SNCB, NUP98, CAMKK1, RABGEF1, KDR, FOSL1, NRAS, BIRC2, PSMA5, MAPK14, MRE11, EEF2, BRSK2, TGFB1, PTPRH, PIM1, MTA1, PPARGC1A, CTNND1, NPFFR1, EEF2K, MAP4K1, SREBF2, HDAC5, ITCH, PRL, CUL3, VAV2, ACVR1, USF1, RARG, TAF1, PYGL, CLIP1, PIK3CG, CHD8, FGF3, TTL, GNAS, SF1, DDR2, ANXA1, CASP3, ZFYVE9, DUSP4, FGF17, PIK3R1, PLCE1, NSD2, CDC23, ATF1, GABARAP, ETS1, STAP2, MEOX1, PAK3, PRLR, TGFBR1, FLT3, LCP2, MAST1, MXD1, TNK2, ITGB3, PITX3, MAGEA11, FADD, TAOK1, NCBP1, CDK4, FASLG, BCL9, ADAM17, GSK3B, EPHA6, WNT7A, CASP6, PTPN14, RASSF6, PPP4C, PTK2, INHBA, ABRAXAS1, APLP2, MYO1C, RAG2, TGFBR2, PTPA, GMPS, ELMO1, NR4A1, MAPK6, SKI, KCNH2, IKBKE, MAP3K11, SRC, PHF20, ULK1, MYL9, KARS1, CSF1, RACGAP1, PIK3CA, DAPK1, PLA2G4A, MTMR3, SFN, PARN, CAMKK2, EIF4ENIF1, ABL1, CCR9, MAP2K4, SP3, TCL1B, PHB2, ARHGEF7, FANCE, HNRNPK, RAN, CD47, FOS, RECQL4, ATG16L1, NINL, CDK12, RAP1GAP, RPS6KA3, EPHA3, PFKFB2, KLF4, PPP2R5B, CDK9, RPS6KA5, BCL2L11, IL2RB, SFPQ, ATF2, RAPGEF1, TRIB3, THRB, BORA, BAK1, YBX1, GLUD1, POU4F2, PRKCE, CDC14A, FOXO3, KPNA2, EZH2, BRSK1, FER, LGR5, RPA2, HSP90AA1, SRSF7, NEK7, NUP50, DFFA, TP63, FGF18, IGF2, FHIT, ESR2, AGAP2, AURKC, FAF1, TRAF5, MIB1, PARD3, VLDLR, SYN3, LRP5, MDC1, DYRK1A, TBC1D1, GHR, SMAD6, GTF2I, PSTPIP1, BBC3, PEA15, TNS3, PLRG1, MAPK10, TRAF6, CHMP4C, CDKN1B, PLK1, TOP2A, INHA, FKBP8, KNL1, NPFF, SNRK, CRTC2, MAP4K3, NCKIPSD, TOPORS, PTTG1, FRS2, NSUN2, DES, JUN, SLK, INS, MAPT, PBK, NIN, GZMA, HSPG2, IRF3, GNA13, TRPV6, GRB10, CDC25C, ROR1, PKMYT1, MCL1, DUSP19, TRIOBP, SHC3, TP53, SCAND1, MLXIPL, CDK5, FLT4, BLM, PRKACG, AXIN2, SPEN, IFNL2, POU5F1, HIRA, MARK3
Column: 41598_2022_5335_MOESM2_ESM.xlsx-Ovarian_O1946-Node_Details
Caption: We tested the genetic algorithm on **1**  Supplementary Table 1

Genes (1151): ACTR2, PTTG1, MAP1LC3C, MAPK8, EIF3I, POU4F2, CRTC1, RACGAP1, SNAPIN, SKIL, PHLPP2, FZD5, MTMR4, DIAPH2, PRKAG1, TRAF2, ATG12, WEE1, PDGFRB, ARFGAP1, ETS1, HGS, IL16, MNX1, UIMC1, PDHA1, SMURF1, PELI2, BLVRA, MAPK6, INHA, RRAGC, SP7, HDAC6, S1PR2, TRIOBP, PRKACG, ANKRD2, TEK, PLK2, IRS4, TBC1D4, PML, CCR8, PLK1, CDC42, MSC, PTK2B, MAP3K14, ADRB2, VIM, RASGRF1, LIMK2, SIVA1, KIZ, MAP1LC3A, HNRNPD, NFE2L1, NACC1, TNFRSF10A, GSK3A, PTPRB, NMBR, HDAC3, PRKAA1, GATA3, AMFR, SRPK2, ELN, TLK1, ZNF692, CCNC, COL2A1, RB1, DPYSL2, ERRFI1, DCTN1, NONO, MAPK13, FGF2, THEM4, CASP8, RBBP8, RASSF6, CENPU, STAT3, BCAR1, ERC1, FOXA2, PSENEN, IRS1, PLA2G4A, MTCP1, GLI3, ACVR2B, ACVR2A, NEFH, EIF2S2, HIF1A, DLX5, TNNI3, CDC42BPA, ULK1, ESR1, HRK, HSPB8, EGLN2, BRAF, PRKD1, SNX9, MAPK10, NFKBIB, MAP4K3, PPP2R5B, RPL11, MKNK1, PEBP1, CKAP2, CTNNB1, PTK6, DUSP6, TCL1B, MEOX2, DFFA, LILRB1, CAMK2B, RAF1, ERBB2, TSC1, NEK9, RAC1, PPP2CA, MAP2K6, PRL, CFLAR, GPER1, MED1, PAX1, INCENP, PAK1, MAF1, PALB2, MDM4, LIPH, MYL1, RSPO2, BECN1, DDR2, KPNA2, CDKN1C, NFKBIA, HSPB1, ZBTB14, CCDC6, STK39, BIK, TTK, PLEKHG6, KMT2D, LATS1, NUDC, LAMTOR3, SYN3, CEBPA, HNRNPA1, CHEK2, DAPK3, RCOR1, CUL3, INHBA, PRKAB1, EPHB1, ANXA1, FOXM1, TRPM7, VEGFD, ILF3, PDHA2, RASSF1, SOCS1, KCNC4, RPS6KA1, NFKB1, METTL1, TRAF4, MDC1, XIAP, PLCG1, SSH1, BCL6, PARD3, TBX3, LPAR2, PTPRF, H1-5, THBS2, HLA-G, NR2E3, PTPN11, MAP4K5, AKT1S1, RUNX2, ULK2, EFNA2, NRAS, INSR, CASP9, STK38L, PTPA, GNAQ, CSF1R, FZD3, GNA12, TRIM24, RPS6KA5, FGF5, CLK2, PCM1, PRKCZ, PSEN1, ANGPT1, FGFR3, NCOR1, TNFSF13B, HAND2, DCX, CBX1, SMURF2, SLK, CDK14, RACK1, BRSK1, NCK2, VAV2, PDK4, MAZ, FZD8, TRPV6, CRTC2, NFATC4, RAPGEF1, LATS2, GFAP, IL6ST, PTPN12, SFPQ, PRKCB, SULT4A1, TGFBR3, PRKG2, BMPR1A, ERCC6L, RARA, CDK1, UBR2, MFF, AAK1, TBC1D1, TTL, GRN, MYC, TRADD, NCOA1, GFPT1, FRAT1, TUBA1B, PDPK1, VRK1, NUDT3, PPP2R5C, HNF1A, AGO2, NRG2, CREBBP, HBEGF, ADAM15, NKD1, RBL2, ACTN4, TSHB, AMHR2, TH, CBL, CEP55, AXL, ALYREF, EIF2B1, RAG1, STAT1, BUB1, SH3GL2, HSPA9, PPP2CB, STK17A, NUMA1, MLXIPL, CSNK1A1, PDE3B, TAOK3, PAPOLA, PHF20, PRMT5, MAFB, CSNK1D, HSPG2, BLM, PTGES3, ANAPC1, PPM1A, CDK5, NFE2L2, SAV1, F2R, LAT, KAT6A, SNCA, NFATC2, DDR1, SPTBN1, IL31RA, YWHAB, BUB1B, DFFB, MBD3, DAPK1, MED12, NTF4, CCR4, CDC23, KAT5, GRB2, AKT3, MLN, FAF1, CCL1, MSTN, KLF5, BRSK2, ACVR1, CEP250, SMAD3, EIF4B, YY1, E2F1, ERCC4, TOP1, KLC2, DVL2, PRKCI, MYL6B, IRF8, MYO1C, S1PR3, FAS, GATA2, RAB11FIP2, MTOR, RPS6KB1, PCNA, IL23R, HNF4A, GMPS, CORO1B, HRAS, PSTPIP1, TCF7, KHSRP, STRADA, PIK3C3, EWSR1, YAP1, H2AX, NBN, APPL1, KARS1, HSP90AA1, AMBRA1, PRKD2, RPL13A, MYLK, FBXW7, PTPRH, MARK3, ARAF, MAP2K4, EPN1, RAN, CASP2, GPHA2, CSF2RA, JUND, NSUN2, CDKN1A, CETN3, VEGFA, MOB1B, EFNB1, EPB41, MRE11, PRKG1, ITGA2, CHMP4C, GYS1, POLR2A, TP63, CSF1, APOBEC3G, DUSP3, TAX1BP1, PRKCG, TGFB1, STAT2, TPT1, DVL3, CAPN2, RUNX1, GLI2, ZYX, NOS2, HDAC4, CDC73, SIK2, DYRK2, ACTG1, NFX1, NSF, AMH, MST1R, STAM, EIF4EBP2, AR, IRAK4, OPTN, SRSF2, NR1I3, NUMB, DUSP26, PIK3R1, EPHB4, FGF3, CUL1, PDE4D, NOTCH2, EFNA1, GTSE1, SPTLC1, SP1, CREB1, SMAD4, PPP1CA, IKBKE, MAP2K1, COL1A1, GJB2, CDK11A, GAS6, F2RL3, RET, SHPRH, TRRAP, TIAM1, FADD, S1PR1, ARHGEF18, IFNW1, CHEK1, FANCM, NOG, NR4A1, CCNY, NUP50, BMPR1B, GABARAPL2, FOXO3, PTPN9, KIT, DLK2, WNT7B, ZFP36L1, GNA13, SMARCE1, CDK7, PROS1, BRCA1, SMAD2, ROR2, CDK5R1, FRAT2, KRAS, WNT4, KNL1, AGAP2, BMAL1, SMARCA2, STK24, TNFRSF1A, AREG, TNIK, AURKB, NFATC1, TOP2A, GUCY2C, FOS, RPLP2, TGM2, MRTFA, FIP1L1, MAP3K4, RPS6KA2, PHB2, IFNGR1, FBXO4, PTPRJ, FBXO5, PTPN2, PIK3R2, PRLR, PRKDC, THRAP3, PPARGC1A, THRA, EIF2B2, NR2F1, ETV6, BMPR2, CEBPB, USP28, GNAI1, RGS16, EPHA6, PKD2, MAPK1, RPL5, TOPBP1, CHUK, CPAP, GOPC, NR2F2, PPARD, LINGO1, LIFR, NINL, RBPJ, EPRS1, PTGER3, C5AR1, CRMP1, SRSF1, POU4F1, JUN, TAOK2, CDKL5, NFKB2, PA2G4, RNF4, CDK6, IFNA13, WNT7A, PARP1, EGF, ABL1, TGFBR1, CGA, SREBF1, ENOX2, FUS, CLIP1, PTEN, PKIA, PTPN6, NUAK2, STMN1, MUTYH, SHC3, BMX, BCL2, DYRK1A, SIK3, TCF4, CDC25B, PRKAA2, H3C12, GRB7, IRAK1, RAD50, TCF3, HIPK2, SUPT5H, FGF17, CREB5, SMAD7, PFKFB3, ATRIP, TBK1, FKBP8, RPS19, EIF2B4, GATA1, NDC80, PIM1, PIK3C2B, USP7, MAFA, MARK2, PRKCA, KCNH2, AKT1, PPP1CB, XRCC1, POLH, ARHGAP5, GPI, GAB2, CDC25A, MELK, LRRK2, ELK1, EPS15, BCL2L12, MAGEA11, APC, FBLN5, RPS3, SKP1, LIPE, CYLD, IGF1R, CCL2, PRDX1, PIK3C2A, MEOX1, FYN, EPGN, MAPK3, SOS1, SRC, FGF6, PRKCD, LCP2, PIK3CB, RAP1GAP, C1D, LPAR3, RND1, RTN4, HTRA2, NXF1, DNMT1, PEA15, MAP3K5, PLK3, HDAC1, STUB1, PPP2R2A, BORA, PKN1, ATF2, NR1H2, TRIB3, CTLA4, CASP6, PINX1, CCNB1, TAF1, GHR, BIRC3, DUSP9, XBP1, TFCP2, PRKCH, UBE3A, SGK1, MAPK9, MMP9, RECQL4, LMTK1, DEPTOR, HSF1, PAK4, PPARG, CCNE1, TOB1, MAP2K2, RSPO3, PJA1, MEF2C, MINK1, LPAR1, EIF3F, PITX3, FLT4, CRY1, RRAGD, IGF1, PTPRS, H3-3B, CIC, PRKCQ, NRG1, PIN1, DICER1, SRSF7, KRT8, TSC2, IRF7, NOTCH3, RXRA, MAP4K1, SFRP1, DVL1, RNF111, CCNT1, CDCA7, SH2B2, CDK8, ABL2, SMAD5, CFL1, TGFA, TYR, SRPK1, FGF4, CASP10, GRK2, ROR1, NEB, NPM1, ILK, RAD9A, ATM, VCP, ERBB4, WNT1, CFTR, FZD1, MAST2, IKBKG, TSHR, PRKCE, CAMKK2, ORAI1, NSD2, TRAF6, TP73, TIE1, MAST3, CAMK2A, CILK1, NCOA2, RRN3, GABARAP, BIRC5, TFEB, MYB, CALM3, OXSR1, GAB1, KIF2C, STK4, EIF2AK2, KHDRBS1, ACTN1, AKT2, CCND2, BAD, CX3CL1, RPS6KB2, IRS2, KAT7, SPIB, SPHK1, NOTCH1, ADAM17, CDK2, LTBP1, TOPORS, PCNT, TERT, EZR, LASP1, SNRK, ANGPTL1, FBXO11, PELI3, SMO, RBL1, NUP98, MARK1, PGR, RPS6, NCF1, H4C16, FGF1, TNFRSF13B, DLG4, NOS3, ANGPT4, MXD1, GBF1, PELI1, RB1CC1, STAT5B, HCK, TRIM28, FGFR1, TP53BP2, MAST1, AURKA, CCND1, HNRNPC, FZD2, DOK1, ARHGAP32, SNW1, MDM2, BMP4, BBC3, RPS6KA4, EGFR, NCOA3, NOXA1, GPC4, KLF16, IRF9, RPA2, NR3C1, TERF1, SH2B1, NR0B2, WNK1, PSMA6, GSK3B, CSNK2A1, PABPC1, FZD6, EIF4EBP1, MBP, DAXX, SMARCC1, MET, ERBB3, STK36, FRS2, RARB, KITLG, PPP2R5D, PTK2, MAPKAPK2, RBM38, CAMKK1, HDAC7, KLRC1, GUCA2B, MYOD1, KIF22, CLSPN, BCL3, RAD52, PIK3CD, SIN3A, CSF3R, NUAK1, SIK1, SMAD1, MAP9, COPS6, UGT2B7, CDKN2AIP, EREG, WNT3A, PIK3CA, HSF2, LGR5, DIABLO, POU5F1, CALD1, SHC2, GUCA2A, FOXO6, SHC1, BAK1, MMP2, SMARCAD1, KLC1, MIB1, CDKN2A, MAP3K11, YBX1, SIRT7, JAK1, MAP2K7, AMER1, CTBP1, MTMR3, MTA1, IGF2, CDK9, SLC12A6, GPHN, PBK, RHEB, SNAI1, FZD10, EZH2, HNRNPU, HGF, FER, PRPF3, MYL12B, NCKIPSD, TP53RK, BAX, NGF, STAT5A, EIF4EBP3, ARHGEF1, PTPN14, LRP6, PTPN7, DNM2, FOXO1, VHL, RIPK1, ATXN10, STAT6, RAD51, THRB, TCL1A, AXIN2, DPYSL3, MAML1, CNKSR2, CDK11B, HNRNPK, TNFRSF10B, DUSP1, FANCG, SNCB, DUSP5, NIN, CDKN2C, RYK, SEPTIN9, TCF7L2, MAPRE3, IL3RA, DAB2, ARFIP1, MAPK11, MYD88, CTTN, RPS6KA3, SIRT1, DES, HK1, FBXW11, EEF2K, TNK2, LRP5, NR2C2, PIK3R3, REST, GNG12, WNT8A, RNF11, BCL2L11, FGFR2, TGFBR2, PIKFYVE, CETN1, UBTF, BARD1, ABI1, NTRK1, CAD, FGFR4, ANGPT2, GRK5, DOCK7, RELA, BRCA2, TNFSF13, SYN1, XAF1, FLT1, IFNAR2, PLCB1, MAP3K7, PPM1B, CCND3, INS, PATZ1, STAT4, STK38, ESR2, DSN1, ABRAXAS1, RIN1, MCL1, CASP3, IFNB1, CDC25C, PRKAG3, NCBP1, RAG2, CRKL, FST, WIF1, SMARCA4, MYL9, PPARA, ARHGEF7, PPM1D, PHOX2A, AURKC, ITGB3, SKI, NOTCH4, NCOR2, SRSF3, ALK, FGF10, MAP1LC3B, FOXO4, RAD1, KSR1, RPL10, BMP7, TP53, PTK7, GDF11, LRIG1, DDX5, MARK4, GTF2I, NEK7, DYRK1B, CETN2, AP2M1, AMPH, HDAC9, ATF1, MAF, PHLPP1, IBTK, GH1, CX3CR1, RPTOR, PAK2, MKNK2, WDR83, ZAP70, PDCD4, BCL2L1, TAL1, SP3, LCK, EIF4E, MUC1, ATG13, GSTP1, MAP3K8, CASP7, HDAC5, PTPRZ1, PAK3, VEGFC, TWIST1, WNT5A, STK3, MAPK14, ELMO1, STAP2, AXIN1, BIRC2, PTPN1, CDC6, ATR, CDK4, CHAT, CD47, PTN, ARHGEF2, IKBKB, BTC, TNS3, GRB10, ATG7, ARRB1, JAK2, NEK2, ISCU, SREBF2, TAOK1, PTPN13, CRIPTO, FAM107A, ECT2, TXK, NACA, MSH2, MAPKAPK5, CDK3, CNKSR1, SH3RF1, MAP3K1, PSMA7, UTRN, FZD7, SH3GL1, RARG, FGF18, MAP3K20, NR1D1, EEF2, PFKFB2, NMB, SNCAIP, SMG1, PIK3CG, JDP2, MOB1A, CDKN1B, SPHK2, STK11, TTC3, ROCK1, KDR, NR1I2, MLNR, PRKACA, PSMA5, EIF2B5, PLD2, MAPT, SOCS6, SLX4, FGR, LMNA, CIITA, POU2F1, BAZ1B, SPAG5, SF1, EIF2B3, EP300, PCYT1A, MSN, MAPK15, TARBP2, CBLB
Column: 41598_2022_5335_MOESM2_ESM.xlsx-Ovarian_OVCA8-Node_Details
Caption: We tested the genetic algorithm on **1**  Supplementary Table 1

Genes (1018): DNMT1, FIP1L1, CDK14, SOS2, PIN1, ESR2, CDO1, PTPN13, INSR, LAT, ARHGEF2, AGO2, RASGEF1A, SMAD9, PPP2R1A, PTEN, EFNA1, MYO1C, MTOR, MAPK1, PTPN9, BAK1, DDX5, PRKCG, PPP1CB, HDAC3, KISS1, RBBP8, CLIP1, SNAPIN, ORAI1, STK39, ADAM17, MAPK6, SH2B2, MAP2K4, MEF2A, MAPK3, NUP214, GRK4, PRKCZ, NUMA1, EPGN, ANXA2, RNF20, PIKFYVE, NMS, FOXM1, TERT, PHF20, FBXO5, FLT3LG, UIMC1, ITGB6, MAPK14, MYC, MYB, MAP3K5, AKT1, NTF4, SOCS6, CREBBP, CDC7, TRIB3, PFKFB3, FGFR1, SGK2, ITCH, DISP1, AKT1S1, ARHGEF25, MAPK11, CCDC6, MAPK8IP1, DNM2, LAMA2, PER2, VAV2, STAT2, PIAS4, GBF1, SNIP1, MAST2, MMP2, XPO1, PPP6C, MCM3, MUTYH, PABPC1, PIK3CA, LDB1, GNA11, EXTL1, MDM2, RPS6KA5, SGK1, BRAF, FGF2, MAP3K1, IGF2R, DAPK1, PIAS1, EDA2R, EDAR, NDRG2, PSMA6, PRKACA, ELL, CEBPA, HNRNPA1, PLEC, TERF1, PSMA5, PPARGC1A, SYNJ1, KPNB1, RB1CC1, IBTK, SEPTIN9, SMAD2, XAF1, TUBA8, ZYX, TNFRSF1A, BIRC5, AKT3, KAT2A, YWHAB, ANP32B, RIN1, IKBKB, DVL3, RPTOR, FUS, NKD1, C1D, RAC1, MTCP1, NINL, NCF1, SIAH1, FOXA1, PKN1, PFKFB2, RAD9A, SNCAIP, NOX5, UCHL5, GNAI2, MAPK9, HDAC2, PTCH1, TGFBR1, PTPN1, TFAP4, CAMK2B, BCL2, CDC5L, LPAR2, TAOK1, LRP5, HIF1A, PICALM, STK11, TUBB4B, CASP12, IRF1, PIK3R3, EGFR, MYLK, APAF1, PIK3C3, CHN2, PRKAB1, NFIB, MYBL1, ANGPT4, CDC42BPA, CHEK1, SH3BP2, FLII, NBN, DCTN1, FBXW11, PDGFRA, FADD, EIF2A, MYH9, AXIN2, AP2M1, GAB2, NMUR2, SLC6A4, GRB2, CASP9, PAK3, SHC1, CDK2, RNF8, PLCB1, KITLG, ILK, DDR2, PRKG2, NFKBIB, SH3GL2, TUBG1, PPP2R5B, GATA1, ADD1, MEF2D, VLDLR, HSF1, AAK1, CASP3, MUSK, CAMK4, TGIF1, TP73, E2F3, HNRNPL, SYK, CDKL5, H3C12, CREB1, PA2G4, TBK1, BTC, EMD, NOTCH1, NEK6, PRDM16, BDKRB2, ERBB2, TDP1, WNK1, BMX, KHSRP, KAT2B, CXCL12, VIM, PLCG1, ATRIP, EIF2S1, EFNB1, TSC1, PTK2, SMAD6, DIABLO, DNAJC3, RAD17, PLK1, NOTCH4, CARD11, HAND2, SMC1A, RAP1GAP, IRF7, THEM4, PRL, MARCKS, TGFBR2, MN1, PINK1, BCL2L11, TOP2A, FGF6, TUBB6, PRKAG3, UBR1, IGF2, MDM4, CRTC2, TP53RK, ERCC6L, GRB7, ITGAX, KMT2A, IRS1, PYGL, EFNA2, ANGPT1, AMBRA1, SMO, NDRG1, CTBP1, IRAK1, TRAF3, MCM4, PML, KIT, SH3GL1, BAG2, NCOR2, PIK3R1, GFPT1, PTK6, TJP2, E2F1, TAL1, BIRC3, SMURF1, NCK2, EWSR1, CDKN2A, GJB2, NCOA3, MDC1, SP7, EEF2, AIRE, SKP1, SPAG5, PASK, FOXO3, PTPRH, DVL1, MAST1, ATF1, SMARCAD1, PRKG1, YBX1, APOBEC3G, ALYREF, ITGB4, USP6, SMAD1, RASGEF1B, TNKS2, IKBKE, PER1, CD47, TPT1, SKP2, COP1, RBL2, XBP1, MAP3K11, SHC3, PGR, PPP4C, SEC16A, ACKR3, SNW1, RIPK2, FLNA, CX3CR1, HNRNPM, FGFR2, ARHGEF18, AURKA, HHAT, WWOX, CNKSR1, H2AX, MARK3, SKI, WEE1, CLTC, CDK4, PKM, MCM7, ZFYVE9, BRCC3, WWTR1, BLM, TNFRSF10D, CDKN1C, CUL1, RWDD3, PKN2, BTRC, PALB2, NRAS, TCL1A, CAMK2G, ERBB4, PGM1, RAB4A, KSR1, FKBP8, PSTPIP1, TUBA1C, ESPL1, PRKN, H3-3B, RRAGD, EXO1, NTRK2, CTNNB1, DUSP16, FZD4, CDK5, HOXB8, RACK1, PLEKHG6, CDC6, PDGFB, MEF2C, PTCH2, PTPRB, NR1D1, ZFP36L1, GMPS, HBEGF, TRPV6, BECN1, TNNI3, FLT1, USP9X, ANGPT2, FANCM, KHDRBS1, EPHA2, HK1, TFPI, ABRAXAS1, HNF1A, ATG13, PPM1D, KIR2DL4, POU5F1, DVL2, TUBB4A, MYH10, IRS4, NOXA1, GNA12, INS, STMN2, CLK2, RACGAP1, PDK1, GNAO1, FGFR4, LINGO1, LDHA, DBF4, IRF5, TUBA3D, MRE11, ESR1, METTL1, TTC3, NRG4, IRF3, F3, CAMK2A, AR, RAD50, BRCA2, ATF2, UBA1, ICAM1, PPP2R5D, NCK1, ETV1, SMAD3, LMNA, SEC16B, INCENP, FLI1, ANXA1, NFKBIA, FGF5, CDCA7, EIF2B5, CDKN1A, CDC14B, MAFB, NFIX, ATG16L1, FGR, TOPORS, GH1, MAP3K7, STMN1, LGR4, NOS1, CDK9, KRAS, CDC25C, MAPKAPK2, FOXO1, STAT3, SS18L1, POLH, KNL1, TYR, CD44, GRN, DUSP6, CFLAR, AGAP2, RAN, EDNRA, EIF4EBP1, ADRB2, CTNND1, SIRT1, PDHA1, HNRNPC, TEK, FGF4, IRF9, CDC25A, PRKCB, AMPH, RB1, MAF, MAP3K3, FN1, RASSF1, GRB10, NUMB, HIPK2, NEK11, CCNT1, CX3CL1, HNF1B, PLK2, TUBB, RNF11, SUPT5H, CALD1, PTPN11, GRK5, BCL2L1, TUBB2A, DYRK3, TUBD1, GABARAP, RPS6KA1, SNX9, NFKB1, PRKDC, CSNK1A1, EIF2AK4, EIF4B, DLK1, MTMR4, SMAD7, SNCB, MARK2, HLA-G, CDK1, PPM1A, MCM6, RASA1, CAMKK2, PPARG, THBS2, NAIP, DUSP7, KDR, RUNX2, CCR9, STAT1, PTK2B, PDCD4, SRPK2, RPS6KB2, NEK1, TRAF2, COPS5, KCNC4, ANAPC1, DCLRE1C, IRS2, PPP2R2A, HDAC1, STUB1, CHAT, CCNH, APOE, ITGB3, JAK2, MTCH2, RANBP3, PDX1, BHLHE41, EPHA5, CSNK1E, TIAM1, RAD51, EAF2, RECQL4, RELN, CASP2, SRC, PPP3CA, ZAP70, KLRC1, MAP1B, SLC2A4, XPC, DLX5, AATF, ATR, FOXH1, CARD8, CDKN1B, ECT2, MAFA, NEK9, IKBKG, NFATC2, CCL25, RPS6KB1, MAML1, WT1, SMAD5, SMG1, MAP3K20, NXF1, PLK3, KLF5, HTT, CSNK1D, FANCE, CHUK, POU2F1, YY1, S1PR1, TSC2, BCL10, PPM1B, PRKAG1, PTPN22, PRKCH, CBX3, GNAI3, REL, RPL11, EFNA3, EP300, STIM1, EDNRB, C5AR1, PINX1, TNS3, MAPK8, PRPF3, BCAR1, PYCARD, FYN, PIK3CB, SHH, PPP2CB, GRK3, GYS1, NUDC, GDNF, MAP3K8, MYOD1, KPNA2, GSK3A, TLN1, ALK, EFNA5, MAP4, GHR, UPF1, TNFSF10, NOS3, BUB1, CSNK2A1, EPHB4, PAK2, HIF1AN, MAP2K2, H2AC17, LASP1, BIRC2, GATA2, STK4, MITF, RRAGC, STAP2, SMAD4, MET, EDN1, JUN, PIAS3, PRKCI, ARPP19, NRG2, KAT5, CNKSR2, CFL1, SH3RF1, CASP6, CASP8, TUBA1B, NR3C1, FGF10, CXCR4, LTBP1, RPL5, EDA, BANF1, TPH2, PAWR, AKT2, TNFRSF13C, SFPQ, TWIST1, EREG, CLOCK, MUC1, TCF3, RAPGEF5, NR4A1, LIPH, GNA13, RIPK3, HNRNPK, FOXO4, KCNH2, LIMK2, RET, PTPRF, PIK3CG, TCL1B, TYK2, ACP1, CILK1, MME, IFNAR2, ENSA, HSPB1, PEBP1, CBLB, COL1A1, CENPU, GFRA2, CYLD, TUBA4A, STK38, NUAK1, MXD1, SGK3, JAK1, WNT9A, RAD52, NRG3, RIPK1, TFG, PAK4, EID2, TOP1, LRP6, SPEN, PDPK1, GNAT1, SOS1, ARHGAP5, HNRNPU, ITGA6, CRIPTO, PAPOLA, CSK, NLK, PDGFRB, CHEK2, PIM1, TTL, WDR83, MAPK7, VCP, RASGEF1C, MASTL, CCNB1, ADRB1, ABL1, PTPRJ, OPTN, AURKB, GLUD1, RNF111, DLC1, KCNJ1, KAT7, RSPO2, LRRK2, SNAI1, TOPBP1, VRK2, BCL3, H4C16, BCL2L2, CFTR, CHRNA1, ELAVL1, TRADD, ERBB3, MAP2K1, PRLR, MTSS1, SGO1, TGFB1, CASP7, PTK7, MAP9, PIK3C2A, CALM3, ACTN4, ACTN1, PRKD1, MSN, RHEB, PI4K2A, CCND1, ARFGAP1, KCNA3, FOXO6, EPHB2, KAT6B, GNAS, GSK3B, AXIN1, ACVR1B, NOTCH2, PIK3AP1, ZEB2, CDK5R1, TP53BP1, FZD3, PNKP, PDK2, CD247, PHB2, HHIP, DYRK1A, XIAP, PAK1, TUBA1A, LHX2, IGF1R, SP2, SMURF2, PTPN12, PPP5C, MED28, PTPN6, NPM1, PRKCA, NEK7, RTN4, CDK8, BORA, TP63, CDC25B, MST1R, BAD, GTSE1, PTPN2, PCSK7, ANGPTL1, LPAR3, ATM, ADCY1, APLP2, MSH2, COPS6, PTPRD, TUBB3, FBXO31, DDR1, IHH, NACA, BBC3, ULK1, GOPC, PIK3CD, PDE3B, STK38L, BAIAP2, TUBA3E, KIZ, ROCK1, SYNCRIP, FANCA, RBPJ, NRG1, ADIPOQ, STK3, EIF2AK3, SKIL, TBC1D4, CLSPN, NR2E3, PRKAA1, KISS1R, LMTK2, IRF8, CBL, CEP55, VDAC1, RAD1, CP, XPA, BRCA1, TRIM33, EZH2, PPP2CA, CDK20, TRIOBP, GNAI1, LCK, PRKCQ, BAX, LRIG1, YAP1, NEDD4L, BUB1B, BID, PBX3, RARA, MAST3, MAPT, TIE1, FRS2, RAF1, SRSF1, UBR2, CCNC, ROR2, ILF3, MAP3K14, FNTA, NOTCH3, CCNY, RRM2B, STAT5A, SORL1, TLK1, NONO, DOK1, PPP1R2, ZNF148, SPRY2, ATXN10, RELA, IL16, ADIPOR1, FGF1, PRKCD, NFE2L2, PRKCE, MECOM, RPS6KA3, CTTN, PPP1CA, FANCD2, APPL1, FBXW7, TRIM28, GNAQ, MAPK10, UBE2I, PSMA7, AIMP1, BLVRA, LILRB1, PTPA, ARHGEF7, WNT16, HRAS, ITGB5, PRKAA2, RNF40, SRSF2, PHLPP1, SNCA, ITGB1, MCL1, HSP90AA1, LIMK1, HDAC6, PDHA2, PARN, WWP1, MMP9, MINK1, BARD1, SRF, EEF2K, FLT3, HTRA2, PHLPP2, KIF22, DHH, CSNK1G2, SRPK1, DAXX, SAV1, PEA15, NFX1, STK24, NCOR1, PLRG1, CYCS, BDNF, PPP1R12A, PGAM1, XRCC5, RPA2, TRIM21, STAT5B, IGF1, VRK1, FNTB, EFNA4, SRSF3, TP53, NFAT5, CDC14A
Column: 41598_2022_5335_MOESM2_ESM.xlsx-Pancreatic_AsPC-1-Node_Details
Caption: We tested the genetic algorithm on **1**  Supplementary Table 1

Paper: PMC8791995 (part 3 of 4)
